Paper: PMC6360098
Gene lists read by software from the paper's tables and supplementary files (Rummagene). Names were converted to human gene symbols, whatever the organism studied; row order is not kept.

Column: main.nxml--mRNA
Caption: receptor 3 and IFN-λ1 mRNA levels were undetectable in a large number of samples (**eTable 3**)  Initial Surveillance Period Nasal Biomarker LevelsCXCL8CXCL10IRF7RIG-IMDA5TLR3IFNλ1
Genes (6): RIGI, TLR3, CXCL10, IFIH1, CXCL8, IRF7
